Paper: PMC13559682
Source: Rummagene, which extracts columns of genes from supplementary tables. Genes are given as human symbols even where the study used another organism, and not in the table's order.

Column: v1.xml-Table_1-Gene; tcr-15-08-640-supplementary.pdf-2-Gene; tcr-15-08-640-supplementary.pdf-4-Gene; tcr-15-08-640-supplementary.pdf-6-Gene; tcr-15-08-640-supplementary.pdf-7-Gene
Genes (8): APOE TF CIDEC HGF THRSP MYH7 AQP8 ALPL

Column: tcr-15-08-640-supplementary.pdf-3-Gene
Genes (7): MYH7 ALPL APOE HGF TF CIDEC THRSP

Column: tcr-15-08-640-supplementary.pdf-5-Gene
Genes (7): AQP8 CIDEC APOE THRSP ALPL MYH7 TF

Column: tcr-15-08-640-supplementary.pdf-8-Gene
Genes (5): APOE CIDEC HGF THRSP AQP8
